Source: Rummagene, which extracts columns of genes from supplementary tables. Genes are given as human symbols even where the study used another organism, and not in the table's order.

Genes (677): AASDH ABHD17C ABHD5 ABI2 ABL1 ABLIM1 ACOT7 ADSS2 AFF1 AGGF1 AHCYL2 AJUBA AKAP10 AKAP12 AKAP17A AKR1C1 AKR1C2 AMOTL2 AMPD3 ANKRD17 ANKRD50 ANO10 APAF1 ARG2 ARHGEF16 ARHGEF2 ARL16 ARRDC4 ASB1 ASXL2 ATF7 ATF7IP ATG4C ATOH8 ATP1B1 ATP2A2 ATXN2 AUTS2 AVPI1 B3GNT6 B4GALNT3 B4GALT1 B4GALT5 BAG1 BAG3 BAIAP2 BANP BAZ1A BCL2L11 BCL7A BCORL1 BHLHE40 BICD2 BIVM BMP4 BNIP3 BPTF BRD9 BST2 BTG2 BZW1 C14orf132 C18orf54 C2CD4A C5AR2 C9orf78 CAMKK1 CAPN14 CASP9 CBFA2T2 CBL CCDC47 CCDC85C CCN1 CCN2 CCNG2 CCNJ CD55 CDC42EP3 CDK19 CDK8 CDR2 CEMIP2 CEP104 CGRRF1 CHCHD7 CHD1 CHMP1B CLK3 CMPK2 CNBP CNTRL CPEB2 CPEB3 CPT1A CREB3L1 CREM CRIM1 CRYBG3 CSNK1E CSNK1G1 CSNK1G3 CSNK2A2 CSRNP1 CSRNP3 CSTF3 CUTC CX3CL1 CXCL11 CXCL2 CXXC4 CXorf38 CYLD DAAM1 DBT DCAF10 DCAF4 DCAF5 DCAKD DCP1B DCUN1D4 DENND3 DKC1 DNAJB12 DNASE1 DNTTIP2 DOC2B DRC10 DROSHA DTX4 DUSP1 DUSP16 DUSP6 EDN1 EGLN1 EGLN3 EGR1 EHD3 EHD4 EHMT2 EIF5 ELF4 ELK3 ELOA EMSY ENC1 EPB41L4A EPC2 EPN2 EPSTI1 ERF ERGIC1 ERN1 ERRFI1 ETF1 EVA1C EYA3 F5 FA2H FAM107B FAM110A FAM167A FAM193A FAM20A FBXL19 FBXL20 FGFRL1 FIGN FNBP1L FOS FOSB FOSL1 FOXA1 FOXO3 FOXQ1 G2E3 GAB1 GADD45B GBF1 GBP5 GCNT2 GFOD1 GHITM GIT2 GK GLUL GNL3 GOLPH3L GOPC GPAT3 GPCPD1 GPNMB GPR157 GPSM2 GRAMD1B GRAMD2B GRHL2 GTF2H1 GTPBP4 H1-0 HCAR2 HCAR3 HERC6 HES1 HIF1A HIVEP1 HIVEP2 HLA-B HLA-DQA1 HLA-DRB1 HLA-F HMG20A HMGB3 HNRNPDL HROB HS3ST1 HS3ST3B1 HSD17B2 HSH2D HSPA9 IER2 IER3 IFI27 IFI44 IFI6 IFIT1 IFIT3 IFIT5 IFT54 IL23A IL6R IMPA2 INTS6 IP6K2 IRF2 IRF2BPL IRS1 IRX3 ISG15 ISG20 ITPKB JADE1 JADE2 JPH1 JRKL JUN JUNB KANSL1 KANSL1L KAT6A KAT6B KATNBL1 KCNK1 KCTD11 KCTD20 KDM4A KDM4B KDM5B KDM6A KITLG KLF10 KLF3 KLF6 KLF7 KLHL20 KRCC1 KRIT1 KRT80 KSR1 KYNU LAP3 LARP1 LDLR LGALS8 LIF LMO7 LMTK2 LONRF1 LRCH3 LRIG2 LRIG3 LRRC8C LUZP1 MAML1 MAP3K9 MAPKBP1 MARCHF7 MARCKS MARK3 MAT2A MB21D2 MBP MCL1 MCPH1 MED15 MED17 MED9 MEIS2 MEX3A MFSD2A MGA MITF MLKL MLLT10 MLPH MOB3A MORC2 MPC1 MPHOSPH6 MPPE1 MRPL15 MRS2 MRTFA MSL2 MTNAP1 MUC5AC MX1 MXD4 MYCL MYD88 NAMPT NAV2 NBPF10 NCK2 NCOA6 NDUFAF5 NECTIN4 NEDD4L NFKBIZ NFYA NOD1 NOD2 NOTCH1 NPR3 NR2F1 NR2F2 NR3C1 NR4A3 NR6A1 NRP2 NSD3 NSMCE4A NT5C3A NUAK1 NUAK2 NUCLEOLIN NUMB OASL ODC1 OGDH OSBP2 OTX1 OXSR1 P2RY2 P4HA1 PAG1 PANK1 PAWR PBDC1 PCIF1 PDE4A PDGFA PDHB PDPR PELI2 PER2 PEX11A PEX13 PFKFB2 PFKFB3 PHF21A PHF6 PHLDB1 PIAS1 PIK3R3 PIM1 PKP4 PLAAT3 PLEKHB2 PLEKHF2 PLOD2 PMS1 PNPLA8 PNRC1 POGZ POLH POLR1C PPARGC1A PPIF PPP1R15A PPP1R3D PPP4R3B PPWD1 PRDM1 PRDM15 PRDM4 PRICKLE1 PRKACB PRR15L PSME4 PTEN PTP4A1 PTPRH PUM1 PWWP3A PYGB PYURF QRICH2 RAB12 RAG1 RAP2B RAPGEF1 RARB RASA2 RASSF9 RBBP6 RBBP9 RERE RESF1 REV1 RFX1 RFX7 RGS2 RHOB RHOBTB2 RIC8B RIMKLB RIPK1 RMND5A RNF139 RNF146 RNF19A RNF24 RORA RORC RPAP1 RPL22L1 RPP14 RPRD1B RPRD2 RPS6KA2 RPUSD2 RREB1 RSPRY1 RTTN S100PBP SAMTOR SAT1 SATB2 SAV1 SCNN1G SDCBP2 SEC23B SEMA4B SEMA4C SEMA6D SERPINB1 SERPINB11 SERPINB9 SERTAD4 SETD1B SGK1 SH3BP1 SH3BP4 SHROOM2 SIAH2 SIDT1 SIX5 SLC12A7 SLC25A25 SLC25A51 SLC26A9 SLC38A2 SLC45A4 SLC5A5 SLC6A6 SLC7A11 SLC7A2 SLC7A5 SLC8B1 SLC9B2 SLCO4A1 SLF2 SLFN12 SLITRK6 SLK SLMAP SMAD3 SMAD5 SMAD7 SMG7 SMOX SMURF2 SMYD4 SNAI2 SNRK SOBP SOCS2 SOCS3 SOCS5 SOS1 SOX13 SOX2 SOX4 SOX9 SP6 SPDEF SPOP SPSB1 SPTLC2 SPTSSA SRF SRSF3 SRSF5 ST3GAL4 ST6GALNAC5 STARD13 STAT5A STK24 STK38 STK4 STK40 STN1 STON2 STRIP2 SUFU SUPT20H SYNJ1 TACC2 TAF1D TASOR TBC1D24 TBC1D2B TCAF2 TCF12 TCF7L2 TENT5A TFAP2A TFCP2L1 TFRC TGFB2 TGFBR1 TGIF1 THRAP3 THSD7A TIMM23 TIPARP TLE3 TLE4 TLR4 TLR5 TMC5 TMCC1 TMEM263 TMEM62 TNFAIP8 TNFRSF10D TNFRSF19 TOB1 TOB2 TOP1 TOR1AIP2 TOR1B TOX3 TP63 TPPP TRAFD1 TRIM4 TRIP11 TRMT1L TRMT6 TRPV3 TSC22D4 TSKU TTBK2 TTC19 TUT4 TXNDC11 TXNIP UBALD2 UBE4B UBLCP1 UBXN2B UPF1 URB1 USP22 USP36 UTP15 VGLL4 VPS18 WAC WARS1 WASF1 WIPI1 WNT7B WWTR1 YAP1 YEATS2 YOD1 YPEL2 YTHDF2 ZBED4 ZBTB1 ZBTB17 ZBTB24 ZBTB34 ZBTB38 ZBTB39 ZBTB40 ZC3H12C ZC3H13 ZC3H4 ZC3H6 ZCCHC7 ZDHHC7 ZFHX2 ZFP30 ZFP36 ZFP36L1 ZFP64 ZFP90 ZFYVE1 ZKSCAN2 ZMAT3 ZMYM1 ZMYM3 ZMYM4 ZNF134 ZNF181 ZNF212 ZNF217 ZNF248 ZNF276 ZNF280D ZNF304 ZNF318 ZNF320 ZNF324 ZNF331 ZNF384 ZNF385A ZNF404 ZNF416 ZNF441 ZNF48 ZNF529 ZNF555 ZNF557 ZNF561 ZNF572 ZNF574 ZNF584 ZNF597 ZNF608 ZNF609 ZNF610 ZNF627 ZNF628 ZNF629 ZNF630 ZNF638 ZNF644 ZNF649 ZNF654 ZNF703 ZNF710 ZNF773 ZNF776 ZNF792 ZNF844 ZNF862 ZNHIT6 ZSCAN12 ZSCAN31 ZSWIM4 ZSWIM6 ZZZ3
Column: 41598_2018_21727_MOESM2_ESM.xlsx-Day_7-Ensembl_gene_ID
Caption: the scaffolds for 4 days 2430 genes were differentially expressed, but after 7 and **1**  Supplementary table 1

Genes (680): AASDH ABHD17C ABHD5 ABI2 ABL1 ABLIM1 ACOT7 ADSS2 AFF1 AGGF1 AGO2 AHCYL2 AJUBA AKAP10 AKAP12 AKAP17A AKR1C1 AKR1C2 AMOTL2 AMPD3 ANKRD17 ANKRD50 ANO10 APAF1 ARG2 ARHGEF16 ARHGEF2 ARL16 ARRDC4 ASB1 ASXL2 ATF7 ATF7IP ATG4C ATOH8 ATP1B1 ATP2A2 ATXN2 AUTS2 AVPI1 B3GNT6 B4GALNT3 B4GALT1 B4GALT5 BAG1 BAG3 BAIAP2 BANP BAZ1A BCL2L11 BCL7A BCORL1 BHLHE40 BICD2 BIVM BMP4 BNIP3 BPTF BRD9 BST2 BTG2 BZW1 C14orf132 C18orf54 C2CD4A C5AR2 C9orf78 CAMKK1 CAPN14 CASP9 CBFA2T2 CBL CCDC47 CCDC85C CCN1 CCN2 CCNG2 CCNJ CD55 CDC42EP3 CDK19 CDK8 CDR2 CEMIP2 CEP104 CGRRF1 CHCHD7 CHD1 CHMP1B CLK3 CMPK2 CNBP CNTRL CPEB2 CPEB3 CPT1A CREB3L1 CREM CRIM1 CRYBG3 CSNK1E CSNK1G1 CSNK1G3 CSNK2A2 CSRNP1 CSRNP3 CSTF3 CUTC CX3CL1 CXCL11 CXCL2 CXXC4 CXorf38 CYLD DAAM1 DBT DCAF10 DCAF4 DCAF5 DCAKD DCP1B DCUN1D4 DENND3 DKC1 DNAJB12 DNASE1 DNTTIP2 DOC2B DRC10 DROSHA DTX4 DUSP1 DUSP16 DUSP6 EDN1 EGLN1 EGLN3 EGR1 EHD3 EHD4 EHMT2 EIF5 ELF4 ELK3 ELOA EMSY ENC1 EPB41L4A EPC2 EPN2 EPSTI1 ERF ERGIC1 ERN1 ERRFI1 ETF1 EVA1C EYA3 F5 FA2H FAM107B FAM110A FAM167A FAM193A FAM20A FBXL19 FBXL20 FGFRL1 FIGN FNBP1L FOS FOSB FOSL1 FOXA1 FOXO3 FOXQ1 G2E3 GAB1 GADD45B GBF1 GBP5 GCNT2 GFOD1 GHITM GIT2 GK GLUL GNL3 GOLPH3L GOPC GPCPD1 GPNMB GPR157 GPSM2 GRAMD1B GRAMD2B GRHL2 GTF2H1 GTPBP4 H1-0 HCAR2 HCAR3 HERC6 HES1 HIF1A HIVEP1 HIVEP2 HLA-B HLA-DQA1 HLA-DRB1 HLA-F HMG20A HMGB3 HNRNPDL HNRNPU HOMEZ HROB HS3ST1 HS3ST3B1 HSD17B2 HSH2D HSPA9 IER2 IER3 IFI27 IFI44 IFI6 IFIT1 IFIT3 IFIT5 IFT54 IL23A IL6R IMPA2 INTS6 IP6K2 IRF2 IRF2BPL IRS1 IRX3 ISG15 ISG20 ITPKB JADE1 JADE2 JPH1 JRKL JUN JUNB KANSL1 KANSL1L KAT6A KAT6B KATNBL1 KCNK1 KCTD11 KCTD20 KDM4A KDM4B KDM5B KDM6A KITLG KLF10 KLF3 KLF6 KLF7 KLHL20 KRCC1 KRIT1 KRT80 KSR1 KYNU LAP3 LARP1 LDLR LGALS8 LIF LMO7 LMTK2 LONRF1 LRCH3 LRIG2 LRIG3 LRRC8C LUZP1 MAML1 MAP3K9 MAPKBP1 MARCHF7 MARCKS MARK3 MAT2A MB21D2 MBP MCL1 MCPH1 MED15 MED17 MED9 MEIS2 MEX3A MFSD2A MGA MITF MLKL MLLT10 MLPH MOB3A MORC2 MPC1 MPHOSPH6 MPPE1 MRPL15 MRS2 MRTFA MSL2 MTNAP1 MUC5AC MX1 MXD4 MYCL MYD88 NAMPT NAV2 NBPF10 NCK2 NCOA6 NDUFAF5 NECTIN4 NEDD4L NFKBIZ NFYA NOD1 NOD2 NOTCH1 NPR3 NR2F1 NR2F2 NR3C1 NR4A3 NR6A1 NRP2 NSD3 NSMCE4A NT5C3A NUAK1 NUAK2 NUCLEOLIN NUMB OASL ODC1 OGDH OSBP2 OTX1 OXSR1 P2RY2 P4HA1 PAG1 PANK1 PAWR PBDC1 PCIF1 PDE4A PDGFA PDHB PDPR PELI2 PER2 PEX11A PEX13 PFKFB2 PFKFB3 PHF21A PHF6 PHLDB1 PIAS1 PIK3R3 PIM1 PKP4 PLAAT3 PLEKHB2 PLEKHF2 PLOD2 PMS1 PNPLA8 PNRC1 POGZ POLH POLR1C PPARGC1A PPIF PPP1R15A PPP1R3D PPP4R3B PPWD1 PRDM1 PRDM15 PRDM4 PRICKLE1 PRKACB PRR15L PRRC2B PSME4 PTEN PTP4A1 PTPRH PUM1 PYGB PYURF QRICH2 RAB12 RAG1 RAP2B RAPGEF1 RARB RASA2 RASSF9 RBBP6 RBBP9 RERE RESF1 REV1 RFX1 RFX7 RGS2 RHOB RHOBTB2 RIC8B RIMKLB RIPK1 RMND5A RNF139 RNF146 RNF19A RNF24 RORA RORC RPAP1 RPL22L1 RPP14 RPRD1B RPRD2 RPS6KA2 RPUSD2 RREB1 RSPRY1 RTTN S100PBP SAMTOR SAT1 SATB2 SAV1 SCNN1G SDCBP2 SEC23B SEMA4B SEMA4C SEMA6D SERPINB1 SERPINB11 SERPINB9 SERTAD4 SETD1B SGK1 SH3BP1 SH3BP4 SHROOM2 SIAH2 SIDT1 SIX5 SLC12A7 SLC25A25 SLC25A51 SLC26A9 SLC38A2 SLC45A4 SLC5A5 SLC6A6 SLC7A11 SLC7A2 SLC7A5 SLC8B1 SLC9B2 SLCO4A1 SLF2 SLFN12 SLITRK6 SLK SLMAP SMAD3 SMAD5 SMAD7 SMG7 SMOX SMURF2 SMYD4 SNAI2 SNRK SOBP SOCS2 SOCS3 SOCS5 SOS1 SOX13 SOX2 SOX4 SOX9 SP6 SPDEF SPOP SPSB1 SPTLC2 SPTSSA SRF SRSF3 SRSF5 ST3GAL4 ST6GALNAC5 STARD13 STAT5A STK24 STK38 STK4 STK40 STN1 STON2 STRIP2 SUFU SUPT20H SYNJ1 TACC2 TAF1D TASOR TBC1D24 TBC1D2B TCAF2 TCF12 TCF7L2 TENT5A TFAP2A TFCP2L1 TFDP2 TFRC TGFB2 TGFBR1 TGIF1 THRAP3 THSD7A TIMM23 TIPARP TLE3 TLE4 TLR4 TLR5 TMC5 TMCC1 TMEM263 TMEM62 TNFAIP8 TNFRSF10D TNFRSF19 TOB1 TOB2 TOP1 TOR1AIP2 TOR1B TOX3 TP63 TPPP TRAFD1 TRIM4 TRIP11 TRMT1L TRMT6 TRPV3 TSC22D4 TSKU TTBK2 TTC19 TUT4 TXNDC11 TXNIP UBALD2 UBE4B UBLCP1 UBXN2B UPF1 URB1 USP22 USP36 UTP15 VGLL4 VPS18 WAC WARS1 WASF1 WIPI1 WNT7B WWTR1 YAP1 YEATS2 YOD1 YPEL2 YTHDF2 ZBED4 ZBTB1 ZBTB17 ZBTB24 ZBTB34 ZBTB38 ZBTB39 ZBTB40 ZC3H12C ZC3H13 ZC3H4 ZC3H6 ZCCHC7 ZDHHC7 ZFHX2 ZFP30 ZFP36 ZFP36L1 ZFP64 ZFP90 ZFYVE1 ZKSCAN2 ZMAT3 ZMYM1 ZMYM3 ZMYM4 ZNF134 ZNF181 ZNF212 ZNF217 ZNF248 ZNF276 ZNF280D ZNF304 ZNF318 ZNF320 ZNF324 ZNF331 ZNF384 ZNF385A ZNF404 ZNF416 ZNF441 ZNF48 ZNF529 ZNF555 ZNF557 ZNF561 ZNF572 ZNF574 ZNF584 ZNF597 ZNF608 ZNF609 ZNF610 ZNF627 ZNF628 ZNF629 ZNF630 ZNF638 ZNF644 ZNF649 ZNF654 ZNF703 ZNF710 ZNF773 ZNF776 ZNF792 ZNF844 ZNF862 ZNHIT6 ZSCAN12 ZSCAN31 ZSWIM4 ZSWIM6 ZZZ3
Column: 41598_2018_21727_MOESM2_ESM.xlsx-Day_7-Gene_name
Caption: the scaffolds for 4 days 2430 genes were differentially expressed, but after 7 and **1**  Supplementary table 1

Genes (230): ACAD8 ADAMTS1 ANKHD1 AREG ARHGAP30 ARL10 ATF3 AVPI1 B3GNT5 B3GNT9 BCAP29 BCL10 BHLHE40 BMP4 BNIP2 C14orf132 C1orf74 CBFB CCN2 CCNL1 CDK2AP2 CFL2 CHML CHMP1B CLK1 CLK4 CORO1B CRKL CSRNP1 CXCL14 CXCL2 DDIT3 DDX3Y DDX47 DDX5 DOK7 DUSP1 DUSP4 DUSP5 DYRK1A EDN1 EFNA4 EIF5 EMP1 EPB41L5 EPHB2 EPHB3 EREG ERF ERRFI1 ETS2 FBXL18 FBXO46 FOS FOSB FOSL1 FRAT2 FUT1 FZD2 GATA3 GLI3 GPCPD1 GPNMB GRAMD2B GTPBP4 H3-3B HBEGF HES1 HGD HILPDA HLA-DQA1 HMCN1 HNRNPDL HTRA1 IDH3A IDI1 IER5L IL6 INAVA IRS2 IRX5 JUN KCNJ2 KCTD11 KCTD2 KIAA0513 KLF10 KLF4 KLF6 KLF9 LCMT2 LDLR LOC102724428 LRFN3 LTF MAF MAFB MAFF MAPK1IP1L MARCHF7 MDM4 MEX3B MEX3D MFSD2A MID1IP1 MMP10 MMP12 MMP13 MMP2 MSL2 MXD4 MYCL MYLIP NAB2 NCOA7 NFKBIZ NID1 NR1D1 NR2F2 NR4A1 NR4A2 ODC1 OSR2 PAPLN PARP14 PARS2 PDP1 PER1 PHACTR3 PIGA PIK3IP1 PITPNB PLEKHF1 PMAIP1 PPP1R15A PPP1R15B PRDM1 PTP4A1 R3HCC1L RABGGTB RAP2C RASD1 RASSF10 RBM33 RBM39 RBMS1 RGS2 RHOB RND1 RPL36A RSRP1 RTL10 SDC4 SEMA4C SERPINA3 SERPINB2 SESN1 SGK1 SHISAL1 SIK1 SIX2 SIX4 SLC25A25 SLC7A11 SNX33 SOCS2 SOCS3 SOWAHC SRSF5 SRSF6 STX16 TCIM TGIF1 TIPARP TMCC2 TMEM250 TMEM39A TNFAIP3 TOB2 TRAF4 TSC22D1 TXNIP UGCG UPF1 YOD1 YRDC ZBED2 ZBED8L ZBTB34 ZBTB39 ZC3H12A ZFP14 ZFP36 ZFP62 ZKSCAN4 ZKSCAN5 ZNF112 ZNF132 ZNF165 ZNF181 ZNF184 ZNF2 ZNF227 ZNF250 ZNF253 ZNF324B ZNF397 ZNF436 ZNF486 ZNF503 ZNF510 ZNF524 ZNF526 ZNF547 ZNF550 ZNF555 ZNF574 ZNF607 ZNF615 ZNF616 ZNF626 ZNF628 ZNF671 ZNF691 ZNF703 ZNF740 ZNF772 ZNF780A ZNF79 ZNF836
Column: 41598_2018_21727_MOESM2_ESM.xlsx-Day_14-Ensembl_gene_ID
Caption: the scaffolds for 4 days 2430 genes were differentially expressed, but after 7 and **1**  Supplementary table 1

Genes (230): ACAD8 ADAMTS1 ANKHD1 AREG ARHGAP30 ARL10 ATF3 AVPI1 B3GNT5 B3GNT9 BCAP29 BCL10 BHLHE40 BMP4 BNIP2 C14orf132 C1orf74 CBFB CCN2 CCNL1 CDK2AP2 CFL2 CHML CHMP1B CLK1 CLK4 CORO1B CRKL CSRNP1 CXCL14 CXCL2 DDIT3 DDX3Y DDX47 DDX5 DOK7 DUSP1 DUSP4 DUSP5 DYRK1A EDN1 EFNA4 EIF5 EMP1 EPB41L5 EPHB2 EPHB3 EREG ERF ERRFI1 ETS2 FBXL18 FBXO46 FOS FOSB FOSL1 FRAT2 FUT1 FZD2 GATA3 GLI3 GPCPD1 GPNMB GRAMD2B GTPBP4 H3-3B HBEGF HES1 HGD HILPDA HLA-DQA1 HMCN1 HNRNPDL HOMEZ HTRA1 IDH3A IDI1 IER5L IL6 INAVA IRS2 IRX5 JUN KCNJ2 KCTD11 KCTD2 KIAA0513 KLF10 KLF4 KLF6 KLF9 LCMT2 LDLR LRFN3 LTF MAF MAFB MAFF MAPK1IP1L MARCHF7 MDM4 MEX3B MEX3D MFSD2A MID1IP1 MMP10 MMP12 MMP13 MMP2 MSL2 MXD4 MYCL MYLIP NAB2 NCOA7 NFKBIZ NID1 NR1D1 NR2F2 NR4A1 NR4A2 ODC1 OSR2 PAPLN PARP14 PARS2 PDP1 PER1 PHACTR3 PIGA PIK3IP1 PITPNB PLEKHF1 PMAIP1 PPP1R15A PPP1R15B PRDM1 PTP4A1 R3HCC1L RABGGTB RAP2C RASD1 RASSF10 RBM33 RBM39 RBMS1 RGS2 RHOB RND1 RPL36A RSRP1 RTL10 SDC4 SEMA4C SERPINA3 SERPINB2 SESN1 SGK1 SHISAL1 SIK1 SIX2 SIX4 SLC25A25 SLC7A11 SNX33 SOCS2 SOCS3 SOWAHC SRSF5 SRSF6 STX16 TCIM TGIF1 TIPARP TMCC2 TMEM250 TMEM39A TNFAIP3 TOB2 TRAF4 TSC22D1 TXNIP UGCG UPF1 YOD1 YRDC ZBED2 ZBED8L ZBTB34 ZBTB39 ZC3H12A ZFP14 ZFP36 ZFP62 ZKSCAN4 ZKSCAN5 ZNF112 ZNF132 ZNF165 ZNF181 ZNF184 ZNF2 ZNF227 ZNF250 ZNF253 ZNF324B ZNF397 ZNF436 ZNF486 ZNF503 ZNF510 ZNF524 ZNF526 ZNF547 ZNF550 ZNF555 ZNF574 ZNF607 ZNF615 ZNF616 ZNF626 ZNF628 ZNF671 ZNF691 ZNF703 ZNF740 ZNF772 ZNF780A ZNF79 ZNF836
Column: 41598_2018_21727_MOESM2_ESM.xlsx-Day_14-Gene_name
Caption: the scaffolds for 4 days 2430 genes were differentially expressed, but after 7 and **1**  Supplementary table 1

Paper: PMC5823945 (part 2 of 2)
